Paper: PMC9107482
Gene lists read by software from the paper's tables and supplementary files (Rummagene). Names were converted to human gene symbols, whatever the organism studied; row order is not kept.

Column: 41598_2022_Article_12123.nxml--Participants
Caption: The average age of the participants who participated in the study was 60.16 ± 1**2**  Baseline Characteristics of each participantS1S2S3S4S5S6S7S8S9S10S11S12S13S14S15S16S17S18S19S20S21S22S23S24S25S26S27S28S29S30S31
Genes (19): FAU RPS15 RPS28 RPS18 RPS17 HTR1E RPS16 RPS29 RPS19 RPS25 RPS26 RPS24 RPS23 RPS20 RPS27 PSMD1 RPS5 RPS21 RPS13
